Paper: PMC12241600
Gene lists read by software from the paper's tables and supplementary files (Rummagene). Names were converted to human gene symbols, whatever the organism studied; row order is not kept.

Column: 41598_2025_9979_MOESM3_ESM.xlsx-Table_S1-Table_S1_anoikis-related_genes_ARGs
Genes (480): SOD2, CPT1A, TP63, RAD9A, ZEB2, PIK3R1, HRAS, CHEK2, RANBP9, BAG1, ADCY10, SERPINB1, FASN, PECAM1, TLE1, CCDC80, TPM1, RHOC, SMARCE1, HMOX1, WNT2, EFHD2, SIRT3, RHOB, SPHK1, PCNA, CDK1, PLK1, EPHB6, EZR, SBSN, PLAT, PIK3CG, TRAF2, IKZF3, MGAT5, FOXO3, PRKCI, PTPN1, MYH9, IRX1, CYCS, TJP1, CDH2, LAMB3, NOS2, LATS2, BRMS1, MNX1, MCL1, CRYBA1, CRABP2, FBLIM1, SPINK1, TNFRSF12A, GLUD1, BNIP3, ITGA8, EHMT2, RHOG, ITGB3, PPP2R1A, SPTA1, CDH3, CEACAM8, BNIP3L, BCL2L11, CD24, HMCN1, SMAD7, HTRA3, RACK1, CCAR2, TRIM31, ZEB1, NOX4, TGFB1, F3, TSG101, COL13A1, ITGA6, SETD2, SIK1, INSR, CSNK2A1, CCN2, ERBB4, CASP8, IFI27, EZH2, RAF1, PDCD6IP, BAK1, PIK3C2B, EGFR, SESN2, DOK2, TNFRSF10B, STK11, ACP1, AFP, CPEB2, PRDX4, SDCBP, PRDM1, MAP3K7, CSK, SNAI1, HSPA1A, USP9X, CTNNA1, ANXA2, CTBP1, FER, NDRG1, BID, ANGPTL2, XIAP, MYO5A, CLDN1, CDK11B, ITPRIP, THBS1, CEACAM3, MYBBP1A, CEACAM6, CEACAM1, PIK3R2, PRKCQ, ITGAV, KL, EEF2K, MMP11, RB1, KDR, ITGA3, S100A4, CDK11A, TP73, AFAP1L1, SLC39A6, MUC1, COL4A2, ARHGDIA, NQO1, LRP1, CD63, HSPB1, CRIPTO, FN1, XAF1, TNFSF10, ABL1, LGALS8, CHUK, SMAD4, BCL2L15, SLCO1B3, S100A11, PAK2, CEACAM4, CASP3, PTPN11, CDKN1B, PXN, CD44, CCN6, LTF, PTGS2, BDNF, PTK2, CFLAR, ANXA5, BST2, RHOQ, FOXC2, QSOX1, COPS5, CD36, SH3GLB1, TLR3, SFN, GKN1, MAOA, BCAR1, STK38, BCL2L2, KIF18A, RELA, BIRC3, RIPK1, CDKN2A, IL17A, MMP13, SLPI, BRAF, ABHD2, CRYAB, PRP4K, ARHGEF7, NTRK2, FAS, GSTP1, CDX2, EEF1A1, LCK, MAPK8, NRP1, PIK3CA, CASP9, RBFOX2, MMP9, IGF1, CLU, VPS37A, CASP2, ACTG1, NTRK3, ITGB1, CASP6, TP53, BUB3, RAC3, CDKN1A, SESN1, ITGA2, MAD2L1, CDH1, EDIL3, NKX2-1, AKT3, MAPK11, CDCP1, PIK3CB, ERBB2, PTRH2, PRDX1, CXCR4, ZG16B, CMA1, SEMA7A, IGF1R, S100A7, KDM3A, RAC1, HIF1A, NAT1, ITGA5, CDC25C, TIMP1, SRSF3, BCL2L1, BUB1, ANGPTL4, OGT, PPP2R5A, ID2, ABHD4, AKT2, PAK3, ROCK1, EGF, CLIC4, CDC42, INHBB, EDAR, SCRIB, MERTK, ARHGDIB, BIRC5, TSC2, PDK4, IL1RAP, CXCL14, BMP6, NTRK1, EDA2R, IKBKG, PARP1, F10, PPP2R2D, YWHAZ, PDGFB, TLN1, LPAR1, HAVCR2, SPIB, HTRA1, PDCD4, CD151, SNAI2, APOBEC3G, PIK3R3, YAP1, PAK1, CENPF, PTHLH, RPS6KB1, FADD, AR, PPP1R13B, BAX, ZBTB7A, BAD, UCHL1, CXCL12, GSK3B, SIRT1, DAPK2, BIN1, MET, HGF, DYNLL2, HMGA1, NTF3, LDHA, ETV4, STAT3, SP1, USP11, NFE2L2, HSP90B1, ROR1, CTNND1, DAPK1, MAP2K2, CCR7, MDM2, SPP1, RBL2, LGALS1, CCDC178, CCN1, TPP2, CEBPB, FGF2, TNFRSF1A, SIK2, CASP10, LMO3, ZNF32, PBK, ITGB5, BSG, SERPINE1, PRKCA, CEMIP, AKT1, SERPINA1, SLC2A1, ENDOG, C5AR1, PLG, TUBB3, KLF12, LGALS3, OCLN, SKP2, ELANE, SLC2A2, SKI, IL6, TWIST1, LAMA3, IRF6, HRC, PPARG, MAVS, BRCA2, MYC, GLO1, OLFM3, MEGF11, PTEN, KRT14, GDF2, ILK, CSPG4, DAP3, CAV1, PITPNC1, ONECUT1, IQGAP1, NGF, RPS6KA3, MAPK1, SRPX2, SATB1, BRCA1, CLDN18, VTN, MAP3K1, PDGFRB, TAGLN, CDKN3, GRHL2, ATF2, EIF2AK3, PTK6, LTB4R2, TCF7L2, PLAU, MAPK3, ELK1, SERPINB5, ACTB, ELAVL1, FYN, SNCG, MTA1, NOTCH1, EPHA2, ADAMTSL1, RHOA, PDPK1, XRCC5, CEACAM5, DOCK1, KRAS, ATF4, BCL2, CTTN, TFDP1, BMF, HTRA2, MMP3, LATS1, PHLDA2, PPP2CA, LAMC2, TIAM1, UBE2C, PIN1, ITGA4, CDK2, VEGFA, E2F1, PLAUR, SRC, SIRPA, DLG1, JUP, ZNF304, CCND1, CALR, PRKACA, GLI2, PPP2R2A, PTK2B, BAG4, ANKRD13C, SHC1, FOXA1, PRKD1, MTOR, PAK4, MMP2, HK2, CXCL8, CTNNB1, MAP2K1, PYCARD, MTDH, TNC, NRAS, CBL, MSLN, TLE5, MUC4, FASLG, ITGB4, GNE, HOXA10, SESN3, DNMT1, THY1, SFRP1, PIP5K1C, SIRT6, NOTCH3

Column: 41598_2025_9979_MOESM3_ESM.xlsx-Table_S2-Table_S2_Differentially_expressed_genes_DEGs
Genes (354): MPC2, CBX6, SGSM2, AGR2, GSPT1, PCM1, GLI3, FXYD6, WDFY1, MRPL13, CD55, GSTM2, ENTPD4, TTC17, SDK2, ABHD17C, MUC1, NUP88, EHBP1L1, SLC35A3, NEK6, FASN, DECR1, CNIH1, RYBP, COMP, EPAS1, SAFB2, VPS35, ARPC3, CFAP300, HNRNPA2B1, RABGAP1, FKBP5, GDI2, TXNDC17, ZNF573, TIPARP, CCN2, CCL5, EPHB6, DYNLT2B, TCEAL2, CISD1, CD2, FAM120A, IPO11, SYNJ2BP, IFT70A, TEF, ATP10B, COLGALT2, COX7A2, BEND5, UBE2O, ATP6V1G1, ELL3, ARK2C, VPS29, PHKA2, LSM1, RTP4, PAQR4, MMADHC, ZNF462, WNK4, CCND1, AGO2, CALM2, CFAP161, MRPL32, FGFBP1, CD163, FZD9, CDC26, TNS3, TFF3, APLNR, TGFBI, WDR6, RNF115, FLT3LG, PSMC5, LAMTOR2, ABI3BP, CD6, H1-10, CXCL1, RBX1, TM7SF3, ACER3, DNAJC12, MAL2, KIF1A, SEC61B, MCOLN2, GLRX, CCL22, PSMA5, CCT8, SPOCK2, PTPN1, RNF145, USF1, NYNRIN, NIBAN1, RSPRY1, PLXNA1, TM9SF3, C8orf76, IRF2BP1, DHX15, H1-2, SDCBP, FAM217B, TNFRSF13B, NFIX, CD37, XAB2, CHD8, CPXM2, SRSF1, H2AZ1, CIC, MAP3K8, LRP11, PA2G4, EPHX1, SERPINB1, BBX, ATP1B1, ATP6AP2, FCMR, MS4A2, TUBA1B, PRICKLE1, PSMD6, AURKAIP1, PSMA6, RIPOR3, CYP2W1, SLC51A, TNFSF10, ERN2, DRC9, GFPT1, USO1, PCDH17, SEC61G, TACSTD2, CCNA1, IDH2, OAF, LTBP4, FUT3, NUDT7, EIF4G2, CUEDC1, ZDHHC14, NEURL3, IDUA, SEC23B, RPL5, HOATZ, TMEM119, DNAJA1, CLEC4F, PNPO, RGMA, PER3, PARVG, ENPP4, CDH26, OAT, CFDP1, TRAF3IP3, NBL1, DEFB1, ABCC10, MAPK6, PPP1CC, COL2A1, MSLN, CD207, NOP10, ANAPC13, SIK1, RDH10, CHMP5, IRAK3, ATP6V1A, YWHAQ, CXXC5, NECTIN4, WNT10A, GK5, NT5C2, LRP1, CDK2AP1, TSPAN1, EFEMP2, H2BC12, ZNF683, MFSD1, KRT6A, TMPRSS2, POC1A, PTS, CLDN10, GTPBP4, ALCAM, EXPH5, KMT2A, PLXNA3, SAT1, CD99, GLRX3, TPSAB1, CLDN7, SOD3, FCER1A, GPSM3, XPC, SPDEF, DUSP1, TLR5, ST13, MAOA, PLEKHS1, PHTF1, AHDC1, ZMPSTE24, NPTX2, MEF2C, PSME4, HOOK1, PHGDH, H2BC21, UBAP2L, VDAC1, NDUFAB1, CPD, RPA3, FGF9, NDUFV2, ZNF148, NAPSA, DNASE1L3, FGFRL1, BTC, DPT, LDHA, PTGR1, SSBP1, PEG3, GON7, DGCR8, VASH1, RPS3A, TCF4, LDOC1, PTMS, PRKCE, TPSB2, SLC7A1, NEU4, FICD, SPIN1, MXRA5, SRPK1, ZNF395, ELOC, PCYOX1, KDELR2, COXFA4, TM9SF2, HIGD1A, TMBIM1, PRUNE2, GNAI2, RHOA, PFDN5, ZNF219, BRD3, TUBA1C, SGK1, SSH1, RAB7B, CYP2F1, CEBPA, EPCAM, PLCB2, SGSH, PARP1, SLC16A3, PCMT1, GK, CXCL8, GJC2, CLEC11A, SERPINB7, CA12, GSTM5, DYNLL1, YBX1, CLDN12, TFRC, CD96, GDPD5, SCGB2A1, AKR1C3, SLIT2, MRAP2, SIX1, VMP1, MECOM, PCED1B, RDH13, PKD1, LAP3, PDK4, KEL, COL9A2, NUDT5, OTX1, ADORA3, SLC35D4, ITGAL, MAP4K1, HLA-DQB2, B2M, MRPL50, NFE2L2, EP300, PTGR3, CYP2J2, MAN2C1, LXN, CNST, PLEKHA1, HS3ST1, MKX, SEMA4A, ZBTB20, NNMT, OBSCN, EMP3, S100P, GATAD2B, SARAF, KPNB1, ZNF641, CHST6, CTSC

Column: 41598_2025_9979_MOESM3_ESM.xlsx-Table_S7-Table_S7_Genes_with_the_Strongest_Correlation_Models_in_WGCNA
Genes (466): REV1, TTC27, DDX21, DNAJC15, SLC25A43, SFTPD, GSPT1, TOP3B, CIC, RDH10, RPA1, CMYA5, MRPS17, DHX15, UTP11, UQCRHL, SLC44A3, CD9, COXFA4, GADD45A, B4GALT4, ARL6IP5, RNF103, CLEC11A, NDUFA10, HIGD1A, PALM, ZNF462, FBRS, CHURC1, PSMG2, ZNF622, HNRNPD, POGLUT3, HADHB, CDK9, XYLT2, LTC4S, OS9, RSL24D1, MRPL32, CTSC, MAN2B2, FAM120AOS, MCEE, RAD9A, GTF2A2, ZNF800, BTAF1, PGAP3, TM9SF3, NEK8, SCOC, PCMT1, PIAS4, CRLS1, WDFY1, SWAP70, DCP2, FMO2, PARP1, MPZL2, PPIC, PFDN5, PCMTD1, CHD4, RDX, TFG, PJA2, PSMA6, COQ3, ZFP82, PRMT3, SAT1, HMGN1, GLCE, ATP6V1A, FOXJ3, JKAMP, RAB5B, SOX4, SRSF1, NSMCE4A, RPL7A, NDUFB5, NT5C2, MRPL50, NME3, CABLES1, PDS5A, ROM1, PRPS2, SLC35F5, PPT1, KLHL9, CX3CR1, ZSWIM6, GHDC, EFNA1, ELP3, POU2F1, POLR2B, RPLP2, CHAMP1, ENOPH1, PSMD6, PHIP, GDPD5, HYI, EXD3, AP3B2, UBE2N, HNRNPA2B1, OSBPL10, GPAA1, FLVCR2, PLS1, TXNDC17, SERP1, COX14, ENO2, IL20RB, RPL36AL, RPL35, NFE2L2, SLC30A9, FGFRL1, NOP58, PTPRK, TM9SF2, IGFBP3, NFIX, NDUFB10, GOLPH3, DIS3L, CNIH1, CAPN12, LDHB, SPRED1, DDX47, NT5C3B, TECPR1, ACKR3, SUCLG2, KCTD13, XRCC5, OPTN, DXO, INTS11, NMRK1, ZNF324, SGK1, ARPC5, NTPCR, STX1A, SNRPF, ZMPSTE24, PIGY, RHEB, PSMA5, IMMT, TNFSF10, EIF3K, ANKRD13A, TMEM41B, DPM1, RNF220, GPN2, WDR55, EVA1C, SDCBP, AHDC1, ATP5PD, GPC6, CRYZ, LAMTOR3, DNAJA2, MRPL13, SMARCC1, CEACAM5, BLVRA, RAB9A, ZNF362, ISOC2, RBIS, YWHAQ, JUND, DDX1, NANS, GNE, ATP6AP2, GTF2F2, NR1H2, PON2, UBE4B, YTHDF2, PLRG1, GNA11, KHDRBS1, PNPO, SIX1, POMP, TLE5, CALCOCO1, SCO1, ARHGAP21, DESI2, RDH14, MCL1, FEM1C, SMUG1, BCKDHA, PPFIBP2, HDDC2, PEBP1, DDX50, SFTPC, PUS7, IRF3, WDR73, GMFB, PDCD5, MAPK6, VPS26A, MYC, SIPA1L2, SSBP1, CPSF3, ZBTB7A, GLI3, ARPC3, HMGCS1, GTF3A, HLA-DQB2, PDSS2, TSPYL1, POLB, RHOA, PTGR1, RPL3, EIF1B, YBX1, FAM13B, PLXNA3, GOLM1, CYP2W1, COX7A2, MCUB, RIN2, ITGAE, GNPNAT1, RAB10, TMED5, PRPF19, BCAT2, CISD1, MAP1LC3B, CPD, MTIF3, PPP1CC, NUP88, IRX1, BACE2, PDHA1, RNF181, CPNE3, AMY1C, FAM222B, ATP5PB, KCTD3, NACA, GALNT12, KPNB1, NAB2, RBM25, HEBP2, MEIS1, PPP4R1, CNIH4, GPS2, PPP6C, RPS6, SLC19A2, MGRN1, RPS6KB1, PDE12, RPL23, THOC1, GDI2, CDK19, HTATIP2, KDSR, ELOC, RPS18, SRPK1, TTC19, PKD1, SERPINF1, ABCB6, MRPS10, MCCC1, RPL21, PGC, RNF130, PTPN11, UTP6, IL10RB, UBE2E2, TFRC, RFX1, PLIN3, THSD4, MAP3K8, RPL37A, MMADHC, ZBED5, PGM3, SNRPA1, ABHD17C, RNASEK, PTPMT1, GCN1, VBP1, AIDA, DECR1, MPDZ, EPM2AIP1, PEX5, ZSCAN31, PPP4R3B, GOLGB1, TMEM259, DGCR8, DIP2B, RTRAF, UFSP2, STK3, RPL30, RGS2, PSMA4, TFB2M, KLHDC2, TMEM14B, PBDC1, CEBPZ, NDUFAB1, ACBD3, RBX1, NIFK, GFM1, ATP6V1G1, RFX7, CDKN1C, IGBP1, CCNK, PTS, FAM120A, PIK3IP1, GLOD4, RPUSD4, SMIM11, JADE2, CDC26, PER2, ARL8B, RND3, GNL2, VAMP7, PAPOLA, NCOA4, MRPL22, ALCAM, LSM1, RPIA, SEC61B, PRRC2A, COX7B, NOL11, NRBF2, QDPR, MON2, TACSTD2, RBM15, TMEM126B, RPS3A, EXOSC3, DNAJC7, VPS29, APIP, MPC1, RPL5, SEC23B, ETFRF1, SLC66A3, XPO1, AKR1C3, MFSD1, TBPL1, LMAN1, DERL1, SLC25A44, ZFAND3, CDK2AP1, FADD, NARS1, SPATA13, SARM1, USO1, CLEC4F, PPP2CA, ZFR, DERA, HCFC1, TLR5, RNF145, CALM2, GOLGA5, VDAC1, RPS20, UBE3C, AURKAIP1, ACVR1, METTL5, SETD1A, KLHL27, ADH7, CLCA2, PSMA3, LMO4, CEMIP, PRSS23, CUL5, STX8, DEXI, GTPBP4, RANBP1, GRHPR, SSR1, PRB4, H1-2, STRAP, OSER1, TOMM70, PMPCB, FDFT1, ARV1, EMC7, MSH6, NUCLEOLIN, MIF, MICU2, RPLP1, THOC7, VAMP2, ATG10, CCT8, SNX22, PSMC5, SH3GLB2, NUMA1, ZNF277, RAB40B, CABIN1, TUBA1B, PPBP, SYNCRIP

Column: 41598_2025_9979_MOESM3_ESM.xlsx-Table_S7-Unnamed_1
Genes (193): PI4KB, TMEM44, SMARCC2, SSH1, SF1, DERL2, NBPF20, SF3B4, NR1D2, NFIC, RBFOX2, AGO2, USP54, PUM1, CERT1, CAMKK2, UGGT2, PCSK5, MRPS7, RNASEH1, VARS2, EOLA1, TMEM184A, CDK11A, PPP2R5E, CWC25, PLXNA1, ANXA11, ATXN7L3, CREBRF, CBX5, CCNI, RPL7L1, ZRANB1, DNAJC30, PLEKHB2, NCOA5, CNST, DFFA, PAK2, TTC17, RBAK, SAT2, ZNF562, NUCKS1, RABGAP1, SPIN1, RNF24, NIBAN1, SYNJ2BP, SH3BGRL2, ARID4B, ITPRIPL2, NBL1, ZNF827, GRB2, PPP1R11, BARD1, CHD8, SLIT2, UGCG, CNOT12, CEP68, CDC42EP4, KCTD12, RSPRY1, ITCH, HSPA1B, HNRNPR, SLC35D4, SUSD6, PRKX, CHD9, PTGR3, CBX6, NEMF, DDX17, CYB5R3, NECTIN4, SOX13, PABPC4, ALKBH8, RAD21, PHACTR2, CYB5R1, SPTY2D1, MECOM, RPL14, MBP, BFAR, WASF2, CHCHD2, PTPN1, GK5, ARK2C, PPDPF, DYRK2, ATG14, CXorf38, KCTD5, RNF115, ZFHX3, BDP1, GATAD2B, ZFPM1, TAOK1, FICD, NPAT, SNF8, ELN, PIAS1, EXPH5, TRIM38, VCP, TBC1D23, SLC25A36, HLA-C, RRBP1, TENT4B, TESK1, RBM12B, ZNF292, AKIRIN1, PCYOX1, ZNF148, NFAT5, ZKSCAN1, SNTB2, OTX1, PHKA2, UBAC2, CBLB, ENTPD4, YIF1A, RXYLT1, SRFBP1, RYBP, PEG3, CLIC5, POLR2A, TGFBRAP1, CD82, FAM50A, UBE2O, TCF4, SAFB2, NADK, STK38, CARMIL1, BTBD2, SEMA3A, DCPS, RPAP2, IVD, CEP350, CERS6, TMED4, TM7SF3, C17orf75, FAM217B, CUEDC1, SNRPD3, MNT, GNL3L, UBAP2L, YIPF6, GMEB1, PPP2R2A, ZNF641, SDK2, PPTC7, AMFR, UBXN2A, TUT7, UGGT1, UBAP2, EAPP, LATS2, ZNF234, EPN1, ISG20L2, USF1, ZNF573, ZBTB43, ANKRD36B, RDH13, EIF2S3, TFB1M, ANKRD36, MGMT, LEPROT, BBX, UHMK1

Column: 41598_2025_9979_MOESM3_ESM.xlsx-Table_S8-Table_S8_anoikis-related_differentially_expressed_genes_ARDEGs; 41598_2025_9979_MOESM3_ESM.xlsx-Table_S9-Unnamed_3; 41598_2025_9979_MOESM3_ESM.xlsx-Table_S12-Unnamed_7
Genes (6): PTPN1, RHOA, SDCBP, NFE2L2, TNFSF10, PARP1
